Paper: PMC8973950
Gene lists read by software from the paper's tables and supplementary files (Rummagene). Names were converted to human gene symbols, whatever the organism studied; row order is not kept.

Column: KBIE_13_2031391.nxml--GeneSymble
Caption: upregulated circRNAs and the top three downregulated circRNAs were selected in the HG group (**Table 2**)  Top seven significantly up-regulated and down-regulated circRNAs by microarray analysisEPS15MBTD1HGSADAMTSHIST1H3DINCENPHIST1H1C
Genes (6): HGS H1-2 MBTD1 INCENP H3C4 EPS15
